Gene lists read by software from the paper's tables and supplementary files (Rummagene). Names were converted to human gene symbols, whatever the organism studied; row order is not kept.

Genes (67): ADA, ADK, ADORA1, ADORA2A, ADORA2B, ADORA3, AHCY, AHCYL1, AHCYL2, CD38, DPP4, ENPP1, ENPP2, ENPP3, ENPP4, ENPP5, ENPP6, ENPP7, ENTPD1, ENTPD2, ENTPD3, ENTPD4, ENTPD5, ENTPD6, ENTPD7, ENTPD8, GSDMA, GSDMB, GSDMC, GSDMD, GSDME, LPAR6, NLRP3, NT5E, P2RX1, P2RX2, P2RX3, P2RX4, P2RX5, P2RX6, P2RX7, P2RY1, P2RY10, P2RY11, P2RY12, P2RY13, P2RY14, P2RY2, P2RY4, P2RY6, P2RY8, PANX1, SLC28A1, SLC28A2, SLC28A3, SLC29A1, SLC29A2, SLC29A3, SLC29A4, TRPM1, TRPM2, TRPM3, TRPM4, TRPM5, TRPM6, TRPM7, TRPM8
Column: 109_2021_Article_2175.nxml--Gene
Caption: expression of the purinergic system elements in the immune cells, as shown in Table **2**  Relative expression of purinergic system components in total leukocytes with statistical differences between non-COVID-19 and COVID-19 patientsPMID: 33096026Sample: leukocytes from whole bloodNon_COVID (n = 26) vs COVID (n = 100)ADORA1ADORA2AADORA2BADORA3ENPP1ENPP2ENPP3ENPP4ENPP5ENPP6ENPP7ENTPD1ENTPD2ENTPD3ENTPD4ENTPD5ENTPD6ENTPD7ENTPD8NT5EP2RX1P2RX2P2RX3P2RX4P2RX5P2RX6P2RX7P2RY1P2RY2P2RY4P2RY5P2RY6P2RY8P2RY10P2RY11P2RY12P2RY13P2RY14PANX1ADADPP4CD38SLC28A1SLC28A2SLC28A3SLC29A1SLC29A2SLC29A3SLC29A4ADKAHCYAHCYL1AHCYL2NLRP3GSDMAGSDMBGSDMCGSDMDGSDMETRPM1TRPM2TRPM3TRPM4TRPM5TRPM6TRPM7TRPM8

Paper: PMC8799442
